Paper: PMC9491616
Source: Rummagene, which extracts columns of genes from supplementary tables. Genes are given as human symbols even where the study used another organism, and not in the table's order.

Column: pone.0274762.s001.docx-0-Gene
Caption: selected. The complete table with more information about the selected DMRs is available in (**S1 Table**)  Selected DMRs for methylation validation.(DOCX)  Click here for additional data file
Genes (5): PTGFR, GALR2, SPOCK1, ADGRG1, THSD7A

Column: pone.0274762.s003.xlsx-DMR_Genes_HbSS-Unnamed_5
Caption: (Δβ) ranged in 0.31 (the highest hypermethylated DMR) to -0.23 (the lowest hypomethylated DMR) (**S3 Table**)  DMRs identified from the comparison between HbSS and HbSC groups versus control group.(XLSX)  Click here for additional data file
Genes (37): SEPTIN9, ZBTB20, BNC2, CCDC34, SOX1, ZIC1, PTPRN2, SIM1, SIX1, NKX2-4, LHCGR, CSMD3, FFAR4, SLC9D1, PTGFR, CASR, GAREM2, COL26A1, IDI2, ADCY4, GSC, PIEZO2, TTC23, KCNJ15, STK32B, IFT27, TGFB1I1, GALR2, ADGRG1, ARHGEF37, LBX1, ZNF730, GBX2, SSTR4, GRIK4, PDE1B, ROBO2

Column: pone.0274762.s003.xlsx-DMR_Genes_HbSC-Unnamed_5
Genes (64): KIAA1614, SIX1, ADCY4, NAGS, WHRN, GAD1, ZKSCAN7, PRR23E, RXRB, PTPRN2, LEPR, MTARC2, HOXD11, THSD7A, LHX9, GATA4, GPR83, TMEM176B, ZNF300, STK32B, FAM184B, NPHS2, CERS6, GABRB1, AJAP1, EVC, LTF, OLFM1, CSMD1, PPARGC1A, EPHA4, RPTOR, ADD2, BARHL2, SEC31B, GHITM, ACOXL, ATL1, SPOCK1, LGR6, MNX1, PNPLA5, NRSN1, TTC34, MKRN3, WT1, NR2E1, SLC22A16, PRKD2, CCDC181, TTC23, SEPTIN9, NKX3-2, CSMD2, ROBO2, PAX3, CYP27A1, HLA-G, GBX2, EVC2, KCNJ8, PDE8B, HAND1, SLC9D1
